Paper: PMC4818038
Source: Rummagene, which extracts columns of genes from supplementary tables. Genes are given as human symbols even where the study used another organism, and not in the table's order.

Column: pntd.0004592.s001.docx-0-Symbol
Caption: of genes and primers were provided by PAHS 073, SA Biosciences, Qiagen Co. CA,USA, (**S1 Table**)  Gene accession numbers.(DOCX)  Click here for additional data file
Genes (23): ACTB, B2M, CACYBP, CCL1, CCL2, CCL20, CCL22, CCL7, CD247, CD28, CD34, CD3D, CD3E, CD3G, CD4, CD40LG, CD8A, CEBPB, CLEC7A, CSF2, CSF3, CX3CL1, YY1

Column: pntd.0004592.s001.docx-0-Symbol_1
Caption: of genes and primers were provided by PAHS 073, SA Biosciences, Qiagen Co. CA,USA, (**S1 Table**)  Gene accession numbers.(DOCX)  Click here for additional data file
Genes (22): CXCL1, CXCL12, CXCL2, CXCL5, CXCL6, FOXP3, GATA3, HPRT1, ICAM1, ICOS, IFNG, IL10, IL12B, IL12RB1, IL12RB2, IL13, IL15, IL17A, IL17C, IL17D, IL17F, S1PR1

Column: pntd.0004592.s001.docx-0-Symbol_2
Caption: of genes and primers were provided by PAHS 073, SA Biosciences, Qiagen Co. CA,USA, (**S1 Table**)  Gene accession numbers.(DOCX)  Click here for additional data file
Genes (22): CXCL8, IL17RB, IL17RC, IL17RD, IL17RE, IL18, IL1B, IL2, IL21, IL22, IL23A, IL23R, IL25, IL27, IL3, IL4, IL5, IL6, IL6R, IL7R, ISG20, RPL13A

Column: pntd.0004592.s001.docx-0-Symbol_3
Caption: of genes and primers were provided by PAHS 073, SA Biosciences, Qiagen Co. CA,USA, (**S1 Table**)  Gene accession numbers.(DOCX)  Click here for additional data file
Genes (22): GAPDH, JAK1, JAK2, MMP13, MMP3, MMP9, NFATC2, NFKB1, RORC, SOCS1, SOCS3, STAT3, STAT4, STAT5A, STAT6, SYK, TBX21, TGFB1, TIRAP, TLR4, TNF, TRAF6
